Paper: PMC3235044
Gene lists read by software from the paper's tables and supplementary files (Rummagene). Names were converted to human gene symbols, whatever the organism studied; row order is not kept.

Column: v1.xml-Table_1-Key_MMR_Factor
Genes (12): MLH1, MSH3, MSH6, PCNA, EXO1, MBD4, LIG1, MSH2, PMS1, MLH3, PMS2, GC
